Gene lists read by software from the paper's tables and supplementary files (Rummagene). Names were converted to human gene symbols, whatever the organism studied; row order is not kept.

Genes (6): KDM5D, DCX, MTR, NDP, ERMN, GDF15
Column: plants-13-03310.nxml-Table_2-Habitats; plants-13-03310.nxml-Table_3-Habitats

Paper: PMC11644716
